Source: Rummagene, which extracts columns of genes from supplementary tables. Genes are given as human symbols even where the study used another organism, and not in the table's order.

Genes (23): ACSS2, ADIPOQ, AKT1, CEBPA, CEBPB, DNMT1, DNMT3A, FASN, HDAC1, HDAC2, IGF2, IL10, IL6, INSR, LEP, LPL, PIK3R1, PPARG, RBP4, SCD, SIRT7, SLC2A4, TNF
Column: ijms-26-07398.nxml-Table_4-Gene

Paper: PMC12347319
